Paper: PMC12533046
Source: Rummagene, which extracts columns of genes from supplementary tables. Genes are given as human symbols even where the study used another organism, and not in the table's order.

Column: 41467_2025_64226_MOESM1_ESM.pdf-18-Atom
Genes (7): C12orf57, C2, C3, C4A, C5, C6, C7

Column: 41467_2025_64226_MOESM1_ESM.pdf-21-Atom
Genes (10): BBS9, C12orf57, C2, C3, C4A, C5, C6, C7, C9, SUPT20H

Column: 41467_2025_64226_MOESM1_ESM.pdf-22-A
Genes (5): C2, C4A, C5, C6, C7

Column: 41467_2025_64226_MOESM1_ESM.pdf-22-C
Genes (7): C2, C3, C4A, C6, C7, C9, SUPT20H

Column: 41467_2025_64226_MOESM1_ESM.pdf-22-D
Genes (6): C12orf57, C2, C3, C5, C9, SUPT20H
